Paper: PMC8650717
Gene lists read by software from the paper's tables and supplementary files (Rummagene). Names were converted to human gene symbols, whatever the organism studied; row order is not kept.

Column: Table_5.XLSX-Supplementary_Table_5-Unnamed_7; Table_4.xlsx-Supplementary_Table_4-Unnamed_7
Caption: 4.5% were formerly shown to be modified by SUMO2/3 in the Central Nervous System (**Supplementary Table 5**)  Click here for additional data file
Genes (790): AAK1 AARS2 ABHD10 ABR ACAA1 ACACA ACAD8 ACADL ACADS ACADSB ACLY ACO1 ACOT7 ACOT9 ACP6 ACSBG1 ACSL1 ACSL6 ACSS1 ACTBL2 ACTN1 ACTN2 ACTR10 ACTR3B ACY1 ADD1 ADD2 ADD3 ADGRL1 ADGRL2 ADGRL3 ADSL AGAP2 AGAP3 AGFG1 AGFG2 AGL AHNAK AHSA1 AIFM1 AIMP2 AK4 AKR7A2 ALAD ALDH18A1 ALDH1L1 ALDH1L2 ALDH4A1 ALG2 AMPD2 ANK2 ANKS1B AP1B1 AP1G1 AP1M1 AP1S1 AP2M1 AP2S1 AP3S1 AP3S2 APMAP APOO APOOL APPL1 APRT ARF1 ARF4 ARF6 ARHGAP32 ARHGAP35 ARHGAP39 ARHGAP44 ARHGDIB ARHGEF2 ARL10 ARL3 ARL8B ARMC10 ARPC1A ARPC4 ARRB1 ASAH1 ASRGL1 ATAD1 ATAT1 ATL1 ATP1B3 ATP2B3 ATP5F1A ATP5F1D ATP5ME ATP6AP2 ATP6V0C ATP6V1F ATP8A1 ATP8A2 ATPAF2 BCKDHA BCKDHB BCKDK BPHL BPNT1 BRSK1 C1QTNF4 C8orf82 CA2 CACNB3 CACNG8 CADPS CALM1 CAMK4 CAMKV CAMLG CAND1 CAP1 CAP2 CARS1 CBS CD200 CD47 CDIPT CDK5 CFAP418 CFL2 CHID1 CISD1 CLASP2 CLIC1 CLPB CLPP CLPX CNKSR2 CNN3 COMTD1 COPB1 COPG2 COPS6 COQ5 COQ6 CORO1A CORO1B CORO1C CORO7 CPNE4 CPNE6 CPNE7 CPOX CRABP1 CRAT CRTAC1 CRYM CSNK2A2 CSNK2B CTNNB1 CTNND2 CTSB CTSD CTSZ CTTN CUL3 CYFIP1 CYFIP2 CYLD CYP51A1 CYRIA CYRIB CYSTM1 CYTH3 CZIB DAAM1 DAB2IP DAGLA DAP3 DCAF7 DCC DCLK2 DCTN4 DCX DDB1 DDOST DDT DDX3X DIRAS2 DLG4 DLGAP2 DMGDH DMXL2 DNAJA1 DNAJB2 DNAJB5 DNAJB6 DNAJC11 DNAJC19 DNM2 DNM3 DOC2A DPP3 DTD1 DUSP3 DYNC1H1 DYNC1I1 DYNC1I2 DYNC1LI2 DYNLRB1 DYNLT1 ECI1 ECI2 EFNB3 EHD1 EHD3 EIF2S1 EIF2S3 EIF3G EIF4H EIF5A ELP1 ELP5 EMC2 EMC4 EPB41L1 EPB41L3 EPHA4 EPHB2 EPS8 ERG28 ERGIC1 ERLIN2 ESD ETF1 ETFB ETFDH EVL EXD2 EXOC3 EXOC5 EXOC8 EZR FAAH FABP5 FABP7 FAHD1 FAM171A2 FAM185A FARP1 FARS2 FARSA FASTKD4 FDPS FECH FGD4 FHIT FKBP2 FLOT1 FLOT2 FRRS1L FSCN1 FSD1L FUNDC2 G6PD GAB1 GABBR2 GABRA1 GALE GALK1 GANAB GAP43 GATM GBE1 GCDH GDAP1L1 GDE1 GDPD1 GFM1 GFUS GIPC1 GIT1 GK GLA GLDC GLO1 GLRX2 GLRX3 GLS GNA13 GNAI3 GNAL GNAZ GNB1 GNB2 GNB5 GPM6B GPS1 GPSM1 GPX1 GRIA2 GRIA3 GRIN1 GRIN2B GRK2 GRM3 GSDME GSPT1 GSPT2 GSTK1 GSTM2 GUCY1B1 GUK1 HARS2 HAX1 HCCS HDHD2 HEPACAM HINT3 HIP1 HMGCS1 HNRNPA1 HNRNPA2B1 HNRNPA3 HNRNPH3 HNRNPK HOMER1 HPRT1 HS2ST1 HSD17B4 HSDL1 HSDL2 HSPA13 HSPA4 HSPA4L HTRA2 IDI1 IGSF21 IGSF3 IGSF8 IMPA1 INPP1 INPP4A IPCEF1 IQSEC1 ISCA1 ISOC1 ITGAV ITGB8 KARS1 KHDRBS1 KIF1A KIF2A KIF5B KIFAP3 KPNA6 KRAS KYAT3 L2HGDH LAMP1 LAMP5 LANCL1 LETM1 LGALSL LGI1 LMAN2 LNPK LRP1 LRRC7 LSS LXN LYPLA1 LZTS1 MAL2 MAOA MAOB MAP1A MAP1LC3A MAP2 MAP2K4 MAP2K6 MAP4 MAPK1 MAPK3 MAPRE1 MAPRE2 MARCHF5 MARCKS MARK1 MAT2B MBP MCCC1 MCCC2 MCU ME1 ME3 MFF MFN2 MGST3 MICU1 MICU3 MIPEP MLEC MMAA MMGT1 MMUT MPC2 MRPL13 MRPL14 MRPL19 MRPL21 MRPL22 MRPL23 MRPL24 MRPL37 MRPL38 MRPL46 MRPL47 MRPL9 MRPS10 MRPS16 MRPS2 MRPS21 MRPS25 MRPS28 MRPS30 MRPS34 MRPS9 MSI2 MTARC2 MTCH1 MTCH2 MTFP1 MTHFD1 MTOR MTRF1L MTX2 MYADM NACA NADK2 NAE1 NANS NAPA NAPB NARS1 NCAM2 NCEH1 NCKAP1 NCLN NDFIP2 NDUFA11 NDUFA6 NDUFAF3 NDUFB11 NDUFB3 NDUFB6 NDUFB8 NDUFC2 NDUFS6 NDUFS8 NEBL NECAB1 NEDD4 NEFL NEO1 NGEF NIPSNAP3A NIT2 NLGN3 NME1 NME3 NOMO2 NRBP1 NRBP2 NSDHL NSFL1C NT5DC3 NUDT11 NUDT3 NUMBL OGDHL OSBPL1A OXSM OXSR1 P4HA1 PA2G4 PABPC1 PAFAH1B1 PAFAH1B2 PAFAH1B3 PAICS PAK2 PAK3 PARK7 PCBP2 PCCB PCDH10 PCDH17 PCDH9 PCMT1 PDE2A PDPR PECR PEPD PFKL PFKM PFKP PHYH PHYHIPL PI4K2A PIN1 PIP5K1C PITHD1 PKP4 PLAA PLCB1 PLEC PLGRKT PLP1 PLPPR3 PLPPR4 PLXNA1 PLXNA4 PLXNB2 PMM1 PNPLA8 POLDIP2 PON2 PPFIA2 PPFIA3 PPIA PPIF PPIH PPIL1 PPM1A PPME1 PPOX PPP1R7 PPP2R2A PPP2R2C PPT1 PREP PRKACA PRKCA PRKCB PRKCE PRKCG PRKCSH PRKRA PRODH PRPSAP2 PRRT2 PRUNE1 PSD PSMA1 PSMA3 PSMA7 PSMB5 PSMD12 PSMD14 PSMD2 PSMD3 PSMD7 PSMF1 PTCD3 PTGR2 PTGR3 PTPN11 PTPRA PTPRD PTPRS PTRH2 PURB PYCR2 PYCR3 PYGB PYROXD2 QDPR QRSL1 RAB10 RAB11FIP2 RAB14 RAB1A RAB1B RAB21 RAB23 RAB33B RAB39A RAB3C RAB4A RAB4B RAB5B RAB6A RAB9A RAC3 RACK1 RAN RANBP1 RANGAP1 RAP1B RAP2B RARS2 RASGRP2 RCAN1 RDH11 RDH13 RDX REEP1 REEP2 REEP5 RGMA RHEB RHOA RHOB RHOT1 RLBP1 RMDN1 RMND1 RNF14 RNPEP ROGDI RPH3A RPL13 RPL17 RPL18 RPL23 RPL31 RPL7 RPLP0 RPN1 RPN2 RPS13 RPS2 RPS20 RPS3A RPS4X RRAS2 RTCB RTN4 RTN4IP1 SAMM50 SAR1A SARS2 SCAMP1 SCCPDH SCYL2 SDK2 SEC11C SEC14L2 SEC22B SEC31A SELENOF SEMA7A SEPTIN5 SEPTIN6 SEPTIN8 SFXN1 SFXN3 SFXN5 SIRT3 SIRT5 SLC12A5 SLC17A7 SLC25A1 SLC25A10 SLC25A11 SLC25A18 SLC25A20 SLC25A23 SLC25A33 SLC25A46 SLC25A5 SLC27A1 SLC27A4 SLC2A3 SLC32A1 SLC6A1 SLC6A11 SLC6A17 SLC7A5 SLC8A1 SLC8A2 SMAP1 SMAP2 SMPD3 SND1 SNX12 SNX18 SNX2 SNX27 SNX3 SOD1 SORBS2 SORCS2 SPG7 SPRYD4 SRC SRGAP2 SRM SSBP1 SSR4 STK39 STMN2 STRAP STRN STRN4 STUM STXBP5 SUCLG1 SUGT1 SURF4 SV2B SYN3 SYNGAP1 SYNGR1 SYP SYT5 TAB3 TACO1 TALDO1 TAMM41 TARS1 TARS2 TATDN1 TBC1D24 TBCB TBCC TBCD TECR TENM2 THNSL1 TIMM21 TIMM22 TIMM29 TIMM44 TJP1 TMED10 TMED4 TMED9 TMEM132A TMEM160 TMEM163 TMEM35A TMEM65 TMOD2 TOMM40 TOP1MT TPP2 TPRG1L TPTEP2-CSNK1E TRIM2 TRIM28 TRIM3 TRIP4 TRMT10C TSG101 TTC19 TTLL12 TUBA1C TWF1 TWF2 TXN TXNDC5 TXNRD1 TXNRD2 UBA5 UBE2I UBE2J1 UBE2K UBE2N UBE2V1 UFD1 UGGT1 UGP2 UQCC1 UROD USP15 USP6NL VAPA VDAC3 VLDLR VMA21 VPS26A VPS26B VPS29 VPS45 VPS4A VPS51 WDR1 WDR13 WDR47 WDR77 XPNPEP1 YARS2 YKT6 ZYX
